Paper: PMC13496236
Gene lists read by software from the paper's tables and supplementary files (Rummagene). Names were converted to human gene symbols, whatever the organism studied; row order is not kept.

Column: v1.xml-Table_3-Gene
Genes (6): TPMT CYP2C9 CYP2B6 SLCO1B1 CYP3A5 CYP2D6

Column: v1.xml-Table_7-Gene
Genes (7): CYP2C19 DPYD CYP2D6 NUDT15 CYP3A5 SLCO1B1 TPMT
